Gene lists read by software from the paper's tables and supplementary files (Rummagene). Names were converted to human gene symbols, whatever the organism studied; row order is not kept.

Genes (1285): AAR2 AASDHPPT ABHD14B ACAA1 ACAA2 ACADM ACADS ACAT1 ACAT2 ACOT1 ACOT7 ACOT9 ACP2 ACTA1 ACTA2 ACTB ACTBL2 ACTC1 ACTG1 ACTG2 ACTL6A ACTL6B ACTR1A ACTR1B ACTR2 ACTR3 ACTR3B ACY1 ADH5 ADK ADPRS ADRM1 ADSL AHCY AHCYL1 AHSA1 AIFM2 AIMP1 AIMP2 AK1 AK2 AK3 AKR1A1 AKR1B1 AKR1B15 AKR1C1 AKR1C2 AKR1C3 AKR1C4 AKR7A2 AKR7L ALDH1A1 ALDH1A2 ALDH1A3 ALDH1B1 ALDH2 ALDH3A2 ALDH5A1 ALDH7A1 ALDH9A1 ALDOA ALDOB ALDOC ALYREF AMACR ANP32A ANP32B ANP32E ANXA1 ANXA11 ANXA2 ANXA5 ANXA8 ANXA8L1 AP1M1 AP1M2 AP2M1 AP3M1 AP3M2 APEX1 API5 APMAP APOBEC3G APOE APRT ARCN1 ARF1 ARF3 ARF4 ARF5 ARF6 ARHGDIA ARL1 ARL2 ARL8B ARPC1A ARPC1B ARPC3 ARPC4 ARPC5L ASCC1 ASS1 ATAD1 ATG3 ATL3 ATP1B3 ATP5F1C ATP5PD ATP5PO ATP6AP1 ATP6V0D1 ATP6V1B1 ATP6V1B2 ATP6V1C1 ATP6V1D ATP6V1E1 ATP6V1E2 BABAM2 BAG2 BAX BCAP31 BCS1L BLMH BLVRA BLVRB BPNT1 BPNT2 BRCC3 BRIX1 BROX BSG BTF3L4 BUB3 BYSL BZW1 BZW2 C1QBP CAB39 CACYBP CALR CAP1 CAP2 CAPG CAPNS1 CAPNS2 CAPZA1 CAPZA2 CAPZB CAT CAVIN1 CBR1 CBX1 CBX3 CCDC47 CCDC51 CCNC CCT2 CCT3 CCT4 CCT5 CCT6A CCT7 CCT8 CDC123 CDC37 CDC42 CDK1 CDK2 CDK4 CDK7 CDK9 CDV3 CELF1 CELF2 CFAP20 CFL1 CFL2 CHCHD3 CHMP4A CHORDC1 CHP1 CHTOP CIAO1 CIAPIN1 CIRBP CKB CKM CKMT1A CKMT2 CLIC1 CLIC4 CLPP CMBL CMPK1 CMSS1 CNBP CNN2 COMMD9 COMT COPE COPS3 COPS5 COPS6 COPS7A COPS8 COPZ1 COQ9 CORO1C CPA4 CPNE1 CPNE2 CPNE3 CPNE6 CPNE9 CPSF7 CRK CRKL CRTAP CRYZ CSNK1A1 CSNK1A1L CSNK2A1 CSNK2A2 CSNK2A3 CSNK2B CSRP1 CSTF1 CTBP1 CTBP2 CTH CTSD CTSK CTSL CTSV CTSZ CWC15 CYB5R3 CYP51A1 CYRIA CYRIB DAP3 DARS1 DAZAP1 DCPS DCTN4 DCXR DDRGK1 DDX19A DDX19B DDX25 DDX28 DDX39A DDX39B DDX47 DDX56 DDX6 DECR1 DECR2 DEK DERA DFFA DHCR24 DHCR7 DHODH DHRS4 DHRS4L2 DIABLO DIMT1 DKC1 DLD DLST DNAJA1 DNAJA2 DNAJB1 DNAJB11 DNAJB12 DNAJB4 DNAJC7 DNAJC8 DNPH1 DPH5 DPM1 DPYSL3 DRG1 DRG2 DSTN DTYMK DUSP3 EBNA1BP2 EBP ECHDC1 ECHS1 ECI2 EEF1A1 EEF1A2 EEF1B2 EEF1D EEF1E1 EEF1G EFHD1 EFHD2 EHD1 EHD2 EHD3 EHD4 EIF1AX EIF1AY EIF2B1 EIF2B2 EIF2B4 EIF2S1 EIF2S3 EIF2S3B EIF3E EIF3H EIF3I EIF3J EIF3K EIF3M EIF4A1 EIF4A3 EIF4E EIF4E2 EIF4H EIF5A EIF5A2 EIF5AL1 EIF6 ELAVL1 ELAVL2 EMC2 EMC3 EMD EMG1 ENO1 ENO2 ERAL1 ERGIC1 ERGIC3 ERLIN2 ERO1A ERO1B ERP29 ERP44 ESD ETF1 ETFA ETFB ETHE1 EXOG EXOSC2 EXOSC3 EXOSC4 EXOSC6 EXOSC7 FAF2 FAH FAHD1 FAHD2A FAHD2B FAM50A FAM50B FAR1 FARSA FBL FBXO22 FDFT1 FECH FEN1 FKBP3 FKBP4 FLOT1 FNTA FOLR1 FRA10AC1 FRG1 FSCN1 FTH1 FTL FUBP3 FUS G3BP1 G3BP2 G6PD GALE GALK1 GALM GAPDH GBA1 GCDH GET3 GFAP GFUS GGCT GGH GIPC1 GLOD4 GLRX3 GLT8D1 GMDS GMPPA GNA11 GNA13 GNA14 GNAI2 GNAI3 GNAL GNAO1 GNAQ GNAS GNAT1 GNAT2 GNAT3 GNB1 GNB2 GNB3 GNPDA1 GNPNAT1 GPKOW GPN1 GPS1 GPX1 GPX8 GRB2 GRHPR GRPEL1 GSK3B GSR GSS GSTK1 GSTM1 GSTM3 GSTM4 GSTM5 GSTO1 GSTP1 GTF2F2 GTF3C5 GTPBP10 GUK1 H1-10 H1-3 H2AC1 H2AC11 H2AC18 H2AC25 H2AC4 H2AC6 H2AC7 H2AJ H2AX H2BC1 H2BC10 H2BC11 H2BC12 H2BC12L H2BC13 H2BC14 H2BC15 H2BC17 H2BC18 H2BC21 H2BC26 H2BC3 H2BC5 H2BC9 H3-3A H3-4 H3-5 H3C1 H3C13 HARS1 HARS2 HAT1 HAX1 HCCS HDAC1 HDAC2 HEBP1 HFE HIBADH HLA-A HLA-B HLA-C HLA-F HMG20B HMGB1 HMGB2 HMGB3 HMGCL HMGCS1 HMGCS2 HMOX2 HNRNPA0 HNRNPA1L2 HNRNPA2B1 HNRNPA3 HNRNPAB HNRNPC HNRNPCL1 HNRNPCL2 HNRNPCL3 HNRNPCL4 HNRNPD HNRNPF HNRNPH1 HNRNPH2 HNRNPH3 HNRNPK HNRNPLL HOMER3 HPCA HPCAL1 HPDL HPRT1 HRAS HSD17B10 HSD17B11 HSD17B12 HSDL2 HSPA14 HSPB1 HSPBP1 HSPD1 HTATIP2 IDH1 IDH3A IDH3B IDH3G IDI1 IFT25 IGBP1 IKBIP IL18 ILF2 ILKAP IMP3 IMP4 IMPA1 IMPA2 IMPDH2 IST1 ISY1 ITPA ITPK1 KHDRBS1 KPNA2 KPNA3 KPNA4 KPNA5 KPNA6 KRAS KRT12 KRT14 KRT20 KRT26 KRT31 KRT33B KRT7 KRT72 KYNU L2HGDH LACTB2 LAMP1 LANCL1 LAP3 LASP1 LDHA LDHAL6A LDHB LDHC LGALS1 LGALS3 LMAN1 LMAN2L LPCAT1 LRPAP1 LRRC59 LSM12 LUC7L3 LYAR LYPLAL1 LYZ M6PR MACROH2A1 MAP2K1 MAP2K2 MAPK1 MAPK14 MAPK3 MAPRE1 MAT1A MAT2A MAT2B MBNL1 MCCC2 MCTS1 MCU MDH1 MDH2 MED20 MESD METAP1 METTL1 MGST1 MGST3 MLEC MLKL MMAB MOB1A MOB1B MORF4L1 MRI1 MRPL10 MRPL11 MRPL12 MRPL13 MRPL15 MRPL16 MRPL18 MRPL19 MRPL22 MRPL24 MRPL28 MRPL3 MRPL39 MRPL4 MRPL40 MRPL44 MRPL46 MRPL58 MRPS18B MRPS2 MRPS22 MRPS23 MRPS25 MRPS26 MRPS27 MRPS34 MRPS35 MRPS9 MRTO4 MT-CO2 MTAP MTARC1 MTARC2 MTCH1 MTCH2 MTHFD2 MTHFS MYG1 MYL12A MYL12B MYL9 NAA10 NAA11 NAA50 NABP1 NABP2 NADK2 NAE1 NAMPT NANS NAP1L1 NAPA NAPB NAPRT NCALD NCEH1 NDRG1 NDRG3 NDUFA10 NDUFAF2 NDUFB10 NDUFB9 NDUFS3 NDUFS8 NDUFV2 NECAP2 NGDN NHP2 NIF3L1 NIFK NIP7 NIT2 NMD3 NME1 NME2 NME6 NME7 NMRAL1 NMT1 NMT2 NNMT NONO NOP53 NPC2 NPM1 NPM3 NQO1 NQO2 NRAS NSA2 NSDHL NSFL1C NTMT1 NTPCR NUBP2 NUDC NUDT21 NUDT3 NUDT5 NUP35 NUP37 NUP43 NUP50 NUP54 NUP58 OAT OLA1 OSGEP OSTF1 OTUB1 OXA1L OXCT1 OXCT2 OXSR1 P4HA1 P4HB PA2G4 PACSIN2 PAFAH1B1 PAFAH1B2 PAFAH1B3 PAICS PAIP1 PAK1IP1 PAK2 PARK7 PARVA PARVB PCBP1 PCBP2 PCBP3 PCBP4 PCMT1 PCNA PCNP PCYOX1 PDAP1 PDCD10 PDCD4 PDCD6 PDCL3 PDHA1 PDHA2 PDHB PDIA3 PDIA6 PDLIM1 PDXK PEBP1 PELO PEPD PEX16 PFN1 PGAM1 PGAM2 PGAM4 PGAM5 PGK1 PGLS PGM1 PGP PGRMC1 PGRMC2 PHB1 PHB2 PHF6 PHGDH PIH1D1 PIR PITPNB PKLR PKM PLD3 PLIN3 PLRG1 PMPCA PMVK POFUT1 POGLUT3 POLD2 POLDIP2 POLR1C POLR2C POLR2E POLR2G PON2 POP4 PPA1 PPAT PPIA PPIAL4A PPIAL4C PPIAL4D PPIAL4E PPIAL4F PPIAL4G PPIC PPID PPME1 PPP1CA PPP1CB PPP1CC PPP1R7 PPP1R8 PPP2CA PPP2CB PPP2R2A PPP3CA PPP3CB PPP3CC PPP4C PPP5C PPP6C PPT1 PPT2 PQBP1 PRDX1 PRDX2 PRDX3 PRDX4 PRDX6 PRIM2 PRKACA PRKACG PRKAG1 PRKAR1A PRKAR2A PRKAR2B PRMT1 PRMT8 PRPF19 PRPF31 PRPF4 PRPH PRPS1 PRPS2 PRPSAP1 PRPSAP2 PRXL2A PSAT1 PSMA1 PSMA2 PSMA3 PSMA4 PSMA5 PSMA6 PSMA7 PSMA8 PSMB2 PSMB3 PSMB6 PSMB7 PSMB9 PSMC1 PSMC2 PSMC3 PSMC4 PSMC5 PSMC6 PSMD11 PSMD12 PSMD13 PSMD14 PSMD3 PSMD5 PSMD6 PSMD7 PSMD9 PSME1 PSME2 PSME3 PSMG1 PSMG2 PSPC1 PSPH PTBP1 PTBP3 PTGES PTGES3 PTGR1 PTP4A1 PTPA PTPMT1 PTPN1 PUF60 PURA PUS1 PYCR1 PYCR2 PYCR3 QDPR QKI QNG1 RAB10 RAB11A RAB11B RAB12 RAB14 RAB15 RAB18 RAB1A RAB1B RAB21 RAB22A RAB25 RAB2A RAB2B RAB31 RAB32 RAB34 RAB35 RAB39A RAB3A RAB3B RAB3C RAB3D RAB4A RAB4B RAB5A RAB5B RAB5C RAB6A RAB6B RAB7A RAB8A RAB8B RAB9A RAB9B RAC1 RAC2 RAC3 RACK1 RAE1 RALA RALY RALYL RAN RAP1A RAP1B RBM39 RBM4 RBM4B RBM7 RBM8A RBMX RBMXL1 RCC1 RCC2 RCL1 RCN1 RCOR1 RCOR3 RDH11 RDH13 REEP5 RFC2 RFC3 RFC4 RFC5 RHOA RHOB RHOC RHOF RHOG RIC8A RIC8B RMND5A RMND5B RNASEH2A RNASEH2C RNH1 RNMT RPA2 RPF2 RPL10 RPL10A RPL10L RPL11 RPL12 RPL13 RPL13A RPL14 RPL15 RPL17 RPL18 RPL18A RPL19 RPL21 RPL23 RPL23A RPL24 RPL26 RPL26L1 RPL27 RPL27A RPL28 RPL29 RPL3 RPL32 RPL34 RPL3L RPL5 RPL6 RPL7 RPL7A RPL7L1 RPL8 RPL9 RPLP0 RPP30 RPRD1B RPS10 RPS11 RPS12 RPS13 RPS14 RPS15A RPS16 RPS17 RPS18 RPS2 RPS20 RPS23 RPS25 RPS26 RPS27A RPS3 RPS3A RPS4X RPS4Y1 RPS4Y2 RPS5 RPS6 RPS7 RPS8 RPS9 RRAGA RRAS RRAS2 RRM2 RRM2B RRP1 RRP9 RSL1D1 RSU1 RTCB RUVBL1 RUVBL2 SAE1 SAR1A SARNP SARS1 SARS2 SBDS SCAMP3 SCCPDH SDCBP SDR39U1 SEC13 SEC22B SEC61A1 SEC61A2 SEH1L SEPHS1 SEPTIN10 SEPTIN2 SERBP1 SERPINB1 SERPINB5 SERPINB6 SERPINB9 SERPINH1 SET SETSIP SF3A3 SF3B4 SFN SFXN1 SFXN3 SH3GL1 SH3GL2 SHMT1 SHMT2 SIGMAR1 SKIC8 SLC25A1 SLC25A10 SLC25A11 SLC25A18 SLC25A22 SLC25A3 SLC25A31 SLC25A4 SLC25A5 SLC25A6 SMARCB1 SMARCD1 SMS SMU1 SNRNP40 SNRPA SNRPA1 SNRPB SNRPB2 SNRPN SNX5 SNX6 SOD2 SORD SPCS2 SPCS3 SPR SPRYD4 SQOR SRI SRM SRP54 SRPRB SRSF1 SRSF10 SRSF12 SRSF2 SRSF3 SRSF6 SRSF7 SRSF8 SRSF9 SSB SSR1 SSR4 ST13 STOM STOML2 STRAP STUB1 STX4 STX7 SUCLG2 SUDS3 SUGT1 SUMF2 TACO1 TAF15 TAGLN2 TAGLN3 TALDO1 TAPBP TARDBP TBCB TBL1XR1 TBL1Y TBL2 TCEA1 TCEA2 TCP1 TDP2 TECR TES TEX264 TFB1M TFB2M THEM6 THOC3 THOC6 TIAL1 TIGAR TIMM23 TIMM50 TK1 TKFC TMCO1 TMED2 TMED7 TMED9 TMEM33 TMEM43 TMOD3 TMPO TMX1 TMX3 TOMM22 TOMM34 TOMM40 TOR1A TPD52L2 TPM3 TPM4 TPT1 TRA2A TRA2B TRABD TRAPPC4 TRAPPC5 TRIP13 TRMT10C TRMT6 TRUB1 TRUB2 TSEN34 TSG101 TSLIG3A TSN TSNAX TST TUBA1B TUBA1C TUBA4A TUBB TUBB1 TUBB2A TUBB2B TUBB3 TUBB4B TUBB6 TUBB8B TUFM TWF1 TWF2 TXNDC5 TXNDC9 TXNL1 TYMS U2AF1 U2AF2 UAP1 UAP1L1 UBA3 UBB UBE2K UBE2M UBE2N UBE2NL UBE2T UBE2Z UCHL5 UCK1 UCK2 UFD1 UGDH UGP2 UMPS UQCRC2 UROD USP14 VAPA VAPB VASP VAT1 VDAC1 VDAC2 VDAC3 VIM VPS26A VPS29 WARS1 WDR18 WDR5 WDR77 WDR82 XPNPEP3 YARS1 YBX1 YBX3 YIF1A YKT6 YRDC YWHAB YWHAE YWHAG YWHAH YWHAQ YWHAZ
Column: CB-003-D2CB00179A-s003.xlsx-1-Gene_name

Genes (1168): AASDHPPT ABHD14B ACAA2 ACADM ACADSB ACAT1 ACAT2 ACOT13 ACOT7 ACOT9 ACTA1 ACTA2 ACTB ACTBL2 ACTC1 ACTG1 ACTG2 ACTL6A ACTL6B ACTR1A ACTR2 ACTR3 ACTR3B ADH5 ADK ADRM1 ADSL ADSS2 AHSA1 AIFM2 AIMP1 AIMP2 AK1 AK2 AK3 AKR1A1 AKR1B1 AKR1B15 AKR1C1 AKR1C2 AKR1C3 AKR1C4 AKR7A2 AKR7L ALDH3A1 ALDH3B1 ALDH3B2 ALDH9A1 ALDOA ALDOB ALDOC ALG5 ALYREF ANP32A ANP32B ANP32E ANXA1 ANXA2 ANXA5 ANXA8 ANXA8L1 AP1M1 AP1M2 AP2M1 AP3S1 AP3S2 APEX1 API5 APMAP APOE APRT ARCN1 ARF1 ARF4 ARF5 ARF6 ARFIP1 ARHGAP1 ARHGDIA ARL1 ARL2 ARL3 ARL8A ARL8B ARPC1A ARPC3 ARPC4 ASS1 ATAD1 ATF1 ATG3 ATL3 ATP1B1 ATP1B3 ATP5F1C ATP5PD ATP5PO ATP6V0D1 ATP6V1C1 ATP6V1D ATP6V1E1 ATXN10 BAG2 BAX BCAP31 BCAS2 BDH2 BLVRA BLVRB BPNT1 BRIX1 BSG BST2 BTF3 BUB3 BUD23 BYSL BZW1 BZW2 C1QBP C9orf78 CAB39 CAB39L CACYBP CALR CAP1 CAPG CAPNS1 CAPNS2 CAPZA1 CAPZA2 CAPZB CAT CAVIN1 CBFB CBR1 CBR3 CBX1 CBX3 CCDC47 CCT3 CCT4 CCT5 CCT6A CCT6B CCT7 CCT8 CD63 CD9 CDC123 CDC37 CDC42 CDC73 CDK1 CDK4 CELF1 CELF2 CFAP20 CFL1 CHCHD3 CHLSN CHORDC1 CHP1 CHTOP CIAPIN1 CKB CKM CLIC1 CLIC4 CLPP CMPK1 CNDP2 CNN2 CNN3 CNOT9 COMMD10 COMMD9 COMT COPE COPS2 COPS3 COPS5 COPS6 COPS7A COPS8 COPZ1 COQ9 CORO1C CORO6 CPNE1 CPNE2 CPNE3 CPNE6 CREB1 CRK CRKL CRTAP CRYZ CSK CSNK2A1 CSNK2A2 CSNK2A3 CSNK2B CSRP1 CSTF1 CTBP1 CTBP2 CTSL CTSZ CWF19L1 CYB5B CYB5R3 CYRIA CYRIB DAP3 DCPS DCTN2 DCTN3 DCUN1D4 DCUN1D5 DCXR DDRGK1 DDX19A DDX19B DDX39A DDX39B DDX47 DDX6 DECR1 DEK DERA DFFA DHCR7 DHFR DHFR2 DHODH DHPS DHRS4 DIMT1 DLD DLST DNAJA1 DNAJA2 DNAJB1 DNAJB11 DNAJB12 DNAJC7 DNAJC8 DNPH1 DPH5 DPM1 DPYSL3 DRG1 DRG2 DSTN DTD1 DTYMK DUSP12 DUSP3 EBNA1BP2 EBP ECHDC1 ECHS1 EEF1A1 EEF1A2 EEF1B2 EEF1D EEF1E1 EEF1G EFHD1 EFHD2 EIF1AX EIF1AY EIF2B1 EIF2B2 EIF2B4 EIF2S1 EIF2S3 EIF2S3B EIF3E EIF3H EIF3I EIF3J EIF3K EIF3M EIF4A1 EIF4A2 EIF4A3 EIF4E EIF4E1B EIF4H EIF5 EIF5A EIF5A2 EIF5AL1 EIF6 ELAVL1 ELAVL2 EMC3 EMD EMG1 ENO1 ENO3 ENOPH1 ERGIC1 ERLIN2 ERO1A ERO1B ERP29 ESD ETF1 ETFA ETFB ETHE1 EXOSC1 EXOSC2 EXOSC4 EXOSC6 EXOSC7 FAF2 FAHD1 FAM3C FAM50A FAM50B FAR1 FBL FDFT1 FEN1 FKBP3 FKBP4 FLOT1 FNTA FOLR1 FSCN1 FTH1 FTL FUBP3 G3BP1 G3BP2 G6PD GADD45GIP1 GALE GALM GAPDH GBA1 GDA GDI1 GDI2 GET3 GFAP GFUS GGCT GGH GGPS1 GINS3 GIPC1 GLOD4 GLRX3 GMDS GMPPA GNAI2 GNAI3 GNAL GNAO1 GNAS GNAT1 GNAT2 GNAT3 GNB1 GNB2 GNPDA1 GNPDA2 GNPNAT1 GOLPH3 GPS1 GPX1 GPX8 GRB2 GRHPR GRPEL1 GRSF1 GSTK1 GSTM1 GSTM3 GSTM4 GSTO1 GSTP1 GTF3C5 GTPBP10 H1-10 H1-3 H1-6 H2AC1 H2AC11 H2AC18 H2AC25 H2AC4 H2AC6 H2AC7 H2AJ H2AX H2BC1 H2BC10 H2BC11 H2BC12 H2BC12L H2BC13 H2BC14 H2BC15 H2BC17 H2BC18 H2BC21 H2BC26 H2BC3 H2BC5 H2BC9 H3-3A H3-4 H3-5 H3C1 H3C13 HADHB HAT1 HAX1 HCCS HDAC1 HDAC2 HEBP1 HEBP2 HIBCH HIKESHI HLA-A HLA-B HLA-C HLA-F HMGB1 HMGB2 HMGCS1 HMOX2 HNRNPA0 HNRNPA1L2 HNRNPA2B1 HNRNPA3 HNRNPAB HNRNPC HNRNPCL1 HNRNPCL2 HNRNPCL3 HNRNPCL4 HNRNPD HNRNPF HNRNPH1 HNRNPH3 HPCA HPCAL1 HPDL HPRT1 HRAS HSD17B10 HSD17B11 HSD17B12 HSD17B7 HSDL1 HSDL2 HSPB1 HSPBP1 HSPD1 HTATIP2 IDH3A IDH3B IDH3G IDI1 IDI2 IKBIP IL18 ILF2 ILK ILKAP IMP3 IMPA2 IMPDH2 INA ISOC2 ITPA KPNA1 KPNA2 KPNA4 KPNA5 KPNA6 KRAS KRT7 KYNU LASP1 LDHA LDHAL6A LDHB LDHC LGALS1 LGALS3 LPCAT1 LRPAP1 LRRC59 LSM12 LY6K LYPLA1 LYPLA2 LYPLAL1 MACROH2A1 MACROH2A2 MAD2L1 MAGOH MAGOHB MAP2K2 MAPK1 MAPK14 MAPRE1 MAT1A MAT2A MAT2B MBNL1 MBNL2 MCCC2 MCTS1 MDH1 MDH2 METAP2 METTL1 MGST1 MGST3 MLEC MOB1A MOB1B MOCS2 MORF4L1 MRI1 MRPL11 MRPL12 MRPL13 MRPL15 MRPL17 MRPL18 MRPL19 MRPL21 MRPL22 MRPL24 MRPL28 MRPL3 MRPL4 MRPL44 MRPL46 MRPL47 MRPL58 MRPS18B MRPS2 MRPS22 MRPS23 MRPS25 MRPS26 MRPS27 MRPS34 MRPS35 MRTO4 MT-CO2 MTAP MTCH2 MTHFD2 MYG1 MYL12A MYL12B MYL9 NAA10 NAA11 NAA50 NADK2 NAE1 NAGK NANS NAP1L1 NAPA NAPB NCALD NDUFA10 NDUFAF2 NDUFAF4 NDUFB10 NDUFB9 NDUFS3 NDUFS7 NDUFS8 NDUFV2 NGDN NIF3L1 NIFK NIP7 NIT1 NIT2 NME1 NME2 NME7 NMT1 NMT2 NNMT NOB1 NONO NOP16 NOP58 NOSIP NPC2 NPM1 NPM3 NQO1 NQO2 NRAS NSDHL NTMT1 NTPCR NUDC NUDT16L1 NUDT21 NUDT5 NUP35 NUP37 NUP43 OAT OLA1 OSTF1 OTUB1 OXSR1 P4HA1 P4HA2 P4HB PA2G4 PAAF1 PACSIN2 PACSIN3 PAFAH1B1 PAFAH1B2 PAFAH1B3 PAICS PAIP1 PAK1 PAK2 PARK7 PARVA PARVB PCBP1 PCBP2 PCMT1 PCNA PCNP PCYOX1 PDAP1 PDCD10 PDCD6 PDHA1 PDHA2 PDHB PDIA6 PDLIM1 PDLIM7 PDXK PEBP1 PEPD PFN1 PGAM1 PGAM2 PGAM4 PGAM5 PGD PGK1 PGLS PGM1 PGP PGRMC1 PGRMC2 PHB1 PHB2 PHGDH PIH1D1 PIR PITPNB PKLR PKM PLIN3 PLPBP PMVK PNO1 PNPLA4 POFUT1 POGLUT3 POLDIP2 POLR1C POLR2C POLR2E POLR3C PON2 PPA1 PPA2 PPIA PPIAL4A PPIAL4C PPIAL4D PPIAL4E PPIAL4F PPIAL4G PPIB PPIC PPID PPIE PPIF PPP1CA PPP1CB PPP1CC PPP1R8 PPP2CA PPP2CB PPP2R2A PPP2R2C PPP2R2D PPP4C PPP6C PPT1 PQBP1 PRAF2 PRDX1 PRDX2 PRDX5 PRDX6 PRIM1 PRIM2 PRKACA PRKACB PRKACG PRKAG1 PRKAR1A PRKAR2A PRKAR2B PRMT1 PRMT8 PRPF19 PRPF31 PRPF4 PRPH PRPS1 PRPS2 PRPSAP1 PRPSAP2 PRSS1 PRSS2 PRSS21 PRTFDC1 PRXL2A PSAT1 PSMA1 PSMA2 PSMA3 PSMA4 PSMA5 PSMA6 PSMA7 PSMA8 PSMB1 PSMB2 PSMB3 PSMB6 PSMB7 PSMB9 PSMC1 PSMC2 PSMC3 PSMC4 PSMC5 PSMC6 PSMD10 PSMD11 PSMD12 PSMD13 PSMD14 PSMD6 PSMD7 PSME1 PSME2 PSME3 PSMG1 PSMG2 PSPC1 PSPH PTGES PTGES3 PTGR1 PTGR3 PTP4A1 PTP4A2 PTPA PTPMT1 PTPN1 PTRH2 PUF60 PURA PYCR1 PYCR2 QDPR QKI QNG1 RAB10 RAB11A RAB11B RAB13 RAB14 RAB15 RAB18 RAB1A RAB1B RAB21 RAB22A RAB25 RAB2A RAB2B RAB31 RAB32 RAB35 RAB39A RAB5A RAB5C RAB6A RAB6B RAB7A RAB8A RAB8B RAB9A RAB9B RAC1 RAC2 RAC3 RACK1 RAE1 RALA RALB RALY RALYL RAN RANBP1 RAP1A RAP1B RBBP4 RBBP7 RBM17 RBM39 RBM4 RBM8A RBMX RBMXL1 RBMXL2 RCC1 RCC2 RCL1 RCN1 RDH11 RDH12 RDH13 REEP5 REXO2 RFC2 RFC3 RFC4 RFC5 RHOA RHOJ RHOQ RMDN1 RNASEH2A RNH1 RPA2 RPF2 RPL10 RPL10A RPL10L RPL11 RPL12 RPL13 RPL13A RPL14 RPL15 RPL17 RPL18 RPL18A RPL19 RPL21 RPL22 RPL23 RPL23A RPL24 RPL26 RPL27 RPL27A RPL28 RPL29 RPL3 RPL32 RPL3L RPL4 RPL5 RPL6 RPL7 RPL7A RPL7L1 RPL8 RPL9 RPLP0 RPP30 RPP40 RPRD1B RPS10 RPS11 RPS12 RPS13 RPS14 RPS15A RPS16 RPS17 RPS18 RPS2 RPS20 RPS23 RPS25 RPS27A RPS3 RPS3A RPS4X RPS4Y1 RPS4Y2 RPS5 RPS6 RPS7 RPS8 RPS9 RRM2 RSL1D1 RSU1 RTCA RUVBL1 RUVBL2 SAE1 SAR1A SAR1B SARNP SARS1 SBDS SCAMP3 SCCPDH SCO1 SDCBP SDF2L1 SDHB SEC13 SEC22B SEH1L SEPTIN10 SEPTIN11 SEPTIN14 SEPTIN2 SEPTIN6 SEPTIN7 SERBP1 SERPINB1 SERPINB5 SERPINB6 SERPINB9 SERPINH1 SERPINI2 SET SETSIP SF3B4 SFN SFXN1 SFXN3 SGTA SHMT1 SHMT2 SIGMAR1 SIL1 SKIC8 SLC25A1 SLC25A10 SLC25A11 SLC25A3 SLC25A32 SLC25A5 SLC25A6 SMARCE1 SMS SNRNP40 SNRPA SNRPA1 SNRPB SNRPB2 SNRPN SNX27 SNX6 SOD2 SORD SPATA1 SPC24 SPC25 SPCS2 SPCS3 SPR SPTLC1 SQOR SRI SRM SRPRB SRSF1 SRSF10 SRSF2 SRSF3 SRSF5 SRSF6 SRSF7 SRSF8 SRSF9 SSB SSR1 SSR3 SSR4 ST13 STK25 STK26 STOM STOML2 STRAP STUB1 STX4 SUGT1 SUMF2 SYNGR2 TACO1 TAGLN2 TAGLN3 TALDO1 TARDBP TBCB TCEA1 TCP1 TECR TEX264 TEX30 TFB1M TFG THEM6 THOC3 THOC6 THYN1 TIAL1 TIGAR TIMM22 TIMM23 TIMM50 TMCO1 TMED1 TMED10 TMED2 TMED3 TMED4 TMED7 TMED9 TMEM126A TMEM33 TMEM43 TMOD1 TMOD2 TMOD3 TMX1 TOMM22 TOMM34 TOMM40 TOR1B TP53RK TPD52 TPD52L2 TPM1 TPM2 TPM3 TPM4 TPT1 TRA2A TRA2B TRABD TRAPPC3 TRAPPC5 TRIP13 TRMT61A TRUB2 TSEN34 TSN TSNAX TSPO TST TUBA1B TUBA1C TUBA4A TUBAL3 TUBB TUBB1 TUBB2A TUBB4A TUBB4B TUBB6 TUBB8 TUBB8B TUFM TWF1 TWF2 TXNDC5 TXNL1 TYMP TYMS U2AF1 U2AF2 UAP1 UAP1L1 UBA52 UBB UBE2H UBE2I UBE2K UBE2L3 UBE2M UBE2N UBE2NL UBE2T UBE2Z UBLCP1 UCHL3 UCHL5 UCK2 UFC1 UFD1 UGDH UMPS UQCRC1 UQCRC2 UROD USP14 VAPA VAPB VAT1 VBP1 VDAC1 VDAC2 VDAC3 VIM VPS26A VPS29 VTA1 WARS1 WDR5 WDR77 YARS1 YBX1 YBX2 YKT6 YWHAB YWHAE YWHAG YWHAH YWHAQ YWHAZ
Column: CB-003-D2CB00179A-s003.xlsx-2-Gene_name

Genes (193): ACAT2 ACOT7 ACOT9 AK1 AKR1B1 AKR1B15 AKR7A2 AKR7L ALDOA ALDOB ALYREF ANP32A ANXA1 ANXA8 ANXA8L1 ARF1 ARF4 ARL8B ARPC4 ATP5PO BLVRB BUB3 CAPZA1 CAPZB CDC42 CDK4 CHCHD3 CLPP CNN2 COPS7A CYRIA CYRIB DERA DFFA DRG2 EEF1A1 EIF2B2 EIF3J EIF5A EIF5A2 EIF5AL1 ERGIC1 ETHE1 EXOSC2 FBL G3BP1 GAPDH GFAP GGCT GGH GNAI2 GPX8 GSTP1 H2AC1 H2AC11 H2AC18 H2AC25 H2AC4 H2AC6 H2AC7 H2AJ H3-3A H3C13 HEBP1 HMOX2 HNRNPA3 HNRNPAB HNRNPF HPRT1 HSD17B10 HSD17B12 IDH3A IMPA2 IMPDH2 KRT7 MGST1 MLEC MRI1 MRPL44 MRTO4 MTHFD2 NANS NDUFA10 NIF3L1 NIP7 NONO NPM3 PAICS PAIP1 PCBP2 PCNA PDCD6 PDXK PEBP1 PGAM5 PHB2 PON2 PPIA PPIAL4A PPIAL4C PPIAL4D PPIAL4E PPIAL4F PPIAL4G PPID PPP1CA PPP1CB PPP2R2A PPP6C PRKAG1 PRKAR2A PRKAR2B PRPH PRPS2 PSMC1 PSMC3 PSMC4 PSMC6 PSMD12 PSME1 PSME2 PTGES PTGES3 PTP4A1 PTPMT1 PURA RAB10 RAB21 RAB2A RAB2B RAB39A RAB9A RAB9B RAC1 RAC2 RAC3 RALY RAN RHOA RPL11 RPL17 RPL18A RPL21 RPL24 RPL7L1 RPL8 RPL9 RPP30 RPS11 RPS16 RPS2 RPS3 RPS3A RPS5 RPS6 RPS9 RUVBL2 SEH1L SERBP1 SERPINB1 SERPINB9 SET SETSIP SFN SFXN1 SLC25A10 SLC25A5 SLC25A6 SORD SPR SRM SRSF10 SRSF6 SUMF2 TARDBP TCEA1 TECR TEX264 THEM6 TIMM23 TIMM50 TMX1 TPT1 TRABD TRIP13 TUBB4B TUFM TYMS U2AF1 UBE2M UFD1 VDAC2 VIM
Column: CB-003-D2CB00179A-s003.xlsx-3-Gene_name

Genes (1534): AAAS AAMDC AAMP AASDHPPT ABHD14B ABRACL ABRAXAS2 ACAA2 ACOT1 ACOT7 ACOT9 ACP1 ACTA1 ACTA2 ACTB ACTBL2 ACTC1 ACTG1 ACTG2 ACTL6A ACTL6B ACTR1A ACTR1B ACTR3 ACTR3B ACYP1 ADH5 ADISSP ADK ADRM1 AGK AHSA1 AIMP1 AIMP2 AIP AK1 AK2 AK3 AK4 AK6 AKR1A1 AKR1B1 AKR1B15 AKR7A3 AKR7L ALDH1A2 ALDH3A1 ALDH3B1 ALDH3B2 ALDOA ALDOB ALDOC ALYREF ANP32A ANP32B ANP32E ANXA1 ANXA11 ANXA2 AP1M1 AP1M2 AP1S2 AP2M1 AP3M1 AP3M2 AP3S1 APEX1 API5 APMAP APOBEC3C APOL2 APRT ARCN1 ARF1 ARF3 ARF4 ARFGAP1 ARFIP1 ARFIP2 ARG2 ARHGDIA ARIH2 ARL1 ARL2 ARL3 ARL8A ARL8B ARMC1 ARMCX3 ARPC3 ARPC4 ARPC5 ARPC5L ASS1 ATAD1 ATF3 ATG3 ATG4B ATP1B1 ATP1B3 ATP5F1C ATP5MF ATP5MG ATP5PD ATP5PO ATP6V1D ATP6V1E1 ATP6V1E2 ATP6V1F ATP6V1G2 AURKB AURKC B3GAT3 BABAM2 BAG2 BAG5 BAX BCAP31 BCAS2 BDH2 BID BIRC5 BKGD BLVRA BLVRB BOLA2 BORCS5 BPNT1 BRCC3 BROX BSG BST2 BTF3L4 BUB3 BUD31 BYSL BZW1 BZW2 C1QBP C1orf50 C5orf22 CA2 CA8 CAB39 CAB39L CACYBP CALR CAP1 CAPNS1 CAPNS2 CAPZA1 CAPZA2 CAPZB CASP6 CASP7 CBFB CBR1 CBR3 CBS CBX1 CBX3 CCDC12 CCDC124 CCDC43 CCDC47 CCNB1 CCT3 CCT4 CCT5 CCT6A CDC123 CDC37 CDC42 CDK4 CDK5 CDK5RAP3 CDK6 CDK7 CDKN2A CDKN2B CDV3 CELF1 CENPH CFAP20 CFAP298 CFL1 CFL2 CHAC2 CHCHD2 CHCHD3 CHCHD6 CHLSN CHMP4B CHMP5 CHORDC1 CHP1 CHRAC1 CHTOP CIAO1 CIAO2B CISD1 CISD2 CKB CLIC1 CLIC2 CLIC4 CMAS CMBL CMPK1 CMSS1 CNBP CNDP2 CNPY2 COMMD3 COMMD8 COMMD9 COMT COPS5 COPS6 COPS7A COPS7B COPS8 COPZ1 COQ9 CORO1B CORO1C COTL1 COX20 COXFA4 CPNE1 CPNE2 CPNE3 CPSF6 CPSF7 CRABP2 CREB1 CREG1 CRK CRKL CRLF3 CRTAP CRYZ CRYZL1 CSK CSNK2A1 CSNK2A2 CSNK2A3 CSNK2B CSRP2 CSTB CSTF1 CSTF2 CTBP1 CTBP2 CUTC CWC27 CWF19L1 CXorf38 CYB5A CYB5B CYB5R3 CYCS CZIB DAD1 DAZAP1 DBT DCAF7 DCK DCPS DCTD DCTN2 DCTN3 DCTN4 DCTN5 DCTPP1 DCUN1D5 DCXR DDAH1 DDAH2 DDI1 DDI2 DDRGK1 DDT DDX19A DDX25 DDX39A DDX39B DDX47 DEK DENR DERA DES DFFA DFFB DHFR DHFR2 DHODH DHPS DHRS4 DHRS4L2 DHRS7 DIMT1 DKC1 DLD DLST DNAAF10 DNAJA1 DNAJA2 DNAJB1 DNAJB11 DNAJB4 DNAJB8 DNAJC17 DNAJC19 DNAJC7 DNAJC8 DNAJC9 DNPH1 DOHH DPCD DPM1 DPM3 DRAP1 DRG1 DRG2 DSTN DTD1 DTYMK DUSP12 DUSP3 DUSP9 DYNC1LI1 DYNC1LI2 DYNLL1 DYNLT1 ECHDC1 ECI2 EDC3 EDF1 EEF1A1 EEF1A2 EEF1B2 EEF1D EEF1E1 EFHD2 EHD1 EHD2 EHD3 EHD4 EIF1 EIF1AD EIF1AX EIF1AY EIF1B EIF2B1 EIF2B2 EIF2B3 EIF2S1 EIF2S3 EIF2S3B EIF3F EIF3G EIF3H EIF3I EIF3J EIF3K EIF3M EIF4A1 EIF4A2 EIF4A3 EIF4E EIF4E1B EIF4E2 EIF4H EIF5 EIF5A EIF5A2 EIF5AL1 EIF6 ELAVL1 ELOB EMC10 EMC2 EMC3 EMC4 EMC8 EMD EMG1 ENO1 ENO2 ENO3 ENOPH1 ERGIC3 ERH ERLIN1 ERLIN2 ERO1A ERO1B ERP44 ESD ETF1 ETFB ETHE1 EXOG EXOSC1 EXOSC2 EXOSC3 EXOSC4 EXOSC5 EXOSC6 EXOSC7 EXOSC8 EXOSC9 F11R FABP5 FADD FAF2 FAHD1 FAM162A FAM3C FAM50A FAM50B FARSA FAU FBL FEN1 FIS1 FKBP1A FKBP2 FKBP3 FKBP4 FKBP5 FKBP8 FLOT1 FLOT2 FRA10AC1 FTO FTSJ1 FUBP3 FUCA1 FUNDC2 G3BP2 GABARAPL2 GADD45GIP1 GALK1 GALM GAPDH GAR1 GATD1 GBA1 GCA GCLM GDI1 GDI2 GET3 GFAP GFUS GGCT GGH GGPS1 GINS1 GINS3 GINS4 GIPC1 GLOD4 GLRX3 GLT8D1 GLUL GMDS GMFB GMFG GMPPB GMPR GMPR2 GNAI1 GNAI2 GNAI3 GNAL GNAO1 GNAS GNAT1 GNAT2 GNAT3 GNG12 GNPDA1 GNPDA2 GNPNAT1 GOLPH3 GORASP2 GOSR1 GPD1L GPKOW GPN1 GPS1 GPT GPX1 GPX8 GRB2 GRHPR GRPEL1 GRSF1 GRWD1 GSK3A GSK3B GSPT1 GSTK1 GSTM1 GSTM2 GSTM3 GSTM4 GSTM5 GSTO1 GSTP1 GTF2F1 GTF2F2 GTF3C5 GUK1 H1-0 H1-2 H2AC1 H2AC11 H2AC12 H2AC14 H2AC25 H2AC4 H2AC6 H2AC7 H2AJ H2AX H2AZ1 H2AZ2 H2BC1 H2BC10 H2BC12 H2BC12L H2BC13 H2BC14 H2BC15 H2BC17 H2BC18 H2BC21 H2BC26 H2BC3 H2BC5 H2BC9 H3-3A H3-4 H3-5 H3C1 H3C13 HADH HAX1 HBE1 HBG1 HBG2 HCCS HDAC1 HDAC2 HDDC3 HDGF HDHD2 HDHD3 HEBP1 HGH1 HINT1 HLA-A HLA-B HLA-C HLA-F HMBS HMCES HMGB1 HMGB2 HMGB3 HMGCS1 HMGN1 HMOX2 HNRNPA0 HNRNPA2B1 HNRNPA3 HNRNPAB HNRNPC HNRNPCL1 HNRNPCL2 HNRNPCL3 HNRNPCL4 HNRNPD HNRNPF HNRNPH1 HNRNPH2 HNRNPH3 HNRNPK HPF1 HPRT1 HSD17B10 HSD17B11 HSDL1 HSDL2 HSPA13 HSPA14 HSPB1 HSPBP1 HSPD1 HSPE1 IAH1 IBA57 IFI35 IFIT1 IFIT2 IFIT3 IFIT5 IFT27 IGBP1 ILF2 ILKAP IMP3 IMP4 IMPA1 IMPDH2 INA INTS14 ISG15 ISG20 ISOC1 IST1 ISY1 ITPA JAGN1 JMJD6 JUN JUND KCTD12 KCTD5 KPNA3 KPNA4 KRAS KRT17 KRT18 KRT7 KRT8 LAGE3 LAMTOR1 LAMTOR3 LCK LCMT1 LGALS3 LGALSL LIN28B LIN7C LRPAP1 LRRC59 LSM1 LSM12 LSM14A LSM2 LSM4 LSM8 LUC7L2 LYN LYPLA1 LYPLA2 LYPLAL1 LZIC LZTFL1 MACROH2A1 MACROH2A2 MAEA MAGOHB MAK16 MANF MAP2K1 MAP2K2 MAP2K3 MAP2K6 MAPK1 MAPK3 MAPKAPK3 MAPRE1 MAPRE2 MAPRE3 MAT1A MAT2A MAT2B MBD3 MBNL1 MBNL2 MBNL3 MCAT MCTS1 MDH1 MDH2 MEAK7 MED4 MESD METAP1 METTL1 MGST3 MIF MKRN2 MLEC MLST8 MMAB MMGT1 MNAT1 MOB1A MPG MPST MRGBP MRI1 MRPL11 MRPL12 MRPL13 MRPL14 MRPL15 MRPL17 MRPL18 MRPL20 MRPL23 MRPL28 MRPL30 MRPL39 MRPL4 MRPL41 MRPL44 MRPL53 MRPL57 MRPS14 MRPS16 MRPS17 MRPS18B MRPS23 MRPS25 MRPS26 MRPS30 MRPS33 MRPS34 MRPS35 MRPS7 MRTO4 MTAP MTARC1 MTCH2 MTFP1 MTHFD2 MVK MYG1 MYL12A MYL12B MYL6 MYL9 NAA10 NAA11 NAA50 NAE1 NAGK NAMPT NANS NAP1L1 NAP1L4 NAPA NAPB NAPG NCBP2 NCEH1 NCK1 NCK2 NDE1 NDEL1 NDRG1 NDRG3 NDUFA10 NDUFA12 NDUFA5 NDUFA6 NDUFA8 NDUFAF2 NDUFAF4 NDUFB10 NDUFB4 NDUFB7 NDUFS4 NDUFS5 NDUFS8 NDUFV1 NFU1 NHERF1 NHP2 NIFK NIP7 NIT2 NKIRAS2 NMD3 NME1 NME2 NME6 NMT1 NMT2 NOC4L NONO NOSIP NPC2 NPM1 NPM3 NQO2 NRAS NSFL1C NSMCE3 NTMT1 NTPCR NUBP2 NUCB2 NUCKS1 NUDC NUDCD3 NUDT16 NUDT16L1 NUDT19 NUDT2 NUDT21 NUDT5 NUDT9 NUP35 NUP37 NUP43 NUP50 NUP54 NXN OARD1 OAT OCIAD1 OLA1 OSGEP OTUB1 OXCT1 OXSR1 P4HA1 P4HA2 P4HB PA2G4 PAAF1 PABPC4L PABPC5 PACSIN2 PACSIN3 PAFAH1B1 PAFAH1B2 PAFAH1B3 PAIP1 PAK1 PAK2 PARK7 PAWR PAXX PCBP1 PCBP2 PCBP3 PCMT1 PCNA PCNP PCYOX1L PDAP1 PDCD10 PDCD2 PDCD2L PDCD4 PDCD5 PDCD6 PDHA1 PDHA2 PDIA3 PDIA5 PDIA6 PDLIM1 PDRG1 PDXK PDXP PEBP1 PELO PEPD PEX11B PFDN1 PFDN2 PFDN5 PFN1 PFN2 PGAM5 PGK1 PGK2 PGLS PGM1 PGM3 PGP PGRMC1 PGRMC2 PHB1 PHB2 PHPT1 PIGK PIH1D1 PIN1 PIN4 PIP PIP4K2C PITPNA PITPNB PKM PLIN2 PLIN3 PLRG1 PM20D2 PMVK PNO1 PNP POFUT1 POGLUT3 POLB POLD2 POLE3 POLR1C POLR2C POLR2E POLR2H POLR3C PON2 POP4 PPA1 PPAT PPCS PPIA PPIAL4A PPIAL4C PPIAL4D PPIAL4E PPIAL4F PPIAL4G PPIC PPID PPIH PPIL1 PPIL4 PPM1F PPME1 PPOX PPP1CA PPP1CB PPP1CC PPP1R2 PPP1R2B PPP1R7 PPP1R8 PPP2CA PPP2CB PPP2R2A PPP2R2B PPP2R2C PPP2R2D PPP4C PPP5C PPP6C PRDX1 PRDX2 PRDX6 PREB PRIM1 PRKACA PRKAG1 PRKAR1A PRKAR2A PRKRA PRMT1 PROCR PRPF19 PRPF38A PRPF4 PRPH PRPS1 PRPS2 PRPSAP1 PRPSAP2 PRRC1 PRXL2A PSAT1 PSMA1 PSMA2 PSMA3 PSMA4 PSMA5 PSMA6 PSMA7 PSMA8 PSMB2 PSMB3 PSMB6 PSMB7 PSMC1 PSMC2 PSMC3 PSMC3IP PSMC4 PSMC5 PSMD10 PSMD11 PSMD12 PSMD13 PSMD14 PSMD4 PSMD6 PSMD7 PSMD9 PSME1 PSME2 PSME3 PSMF1 PSMG1 PSMG2 PSMG3 PSPC1 PSPH PTER PTGES3 PTP4A1 PTP4A2 PTPA PTPMT1 PTPN1 PTRH2 PUF60 PURA PURB PYCR1 PYCR2 PYCR3 QDPR QKI QPCTL QPRT QTRT2 RAB10 RAB11A RAB11B RAB13 RAB14 RAB15 RAB18 RAB1A RAB1B RAB21 RAB24 RAB25 RAB29 RAB2A RAB2B RAB30 RAB35 RAB39A RAB3B RAB3C RAB4A RAB5A RAB5B RAB5C RAB6A RAB6B RAB7A RAB8A RAB8B RAB9A RAB9B RABL3 RAC1 RAC2 RAE1 RALA RALB RALY RAN RANBP1 RAP1B RAP2A RAP2B RBBP4 RBBP7 RBM17 RBM22 RBM3 RBM4 RBM8A RBMX RBMXL1 RBMXL2 RCC1 RCC2 RCL1 RCOR1 RDH13 RDH14 REXO2 RFC2 RFC3 RFC4 RFC5 RHOA RHOB RHOQ RIC8A RIC8B RIDA RILPL1 RIMOC1 RIOX2 RMND5A RMND5B RNASEH2A RNASEH2B RNASEH2C RNF114 RNF138 RNF2 RNF5 RNMT RP2 RPA2 RPA3 RPE RPEL1 RPF2 RPL10 RPL10A RPL10L RPL11 RPL12 RPL13A RPL14 RPL15 RPL17 RPL18 RPL18A RPL19 RPL21 RPL22 RPL23 RPL23A RPL24 RPL26 RPL26L1 RPL27 RPL27A RPL28 RPL29 RPL3 RPL30 RPL31 RPL32 RPL34 RPL35 RPL35A RPL36 RPL36A RPL36AL RPL37A RPL38 RPL39 RPL3L RPL4 RPL5 RPL6 RPL7 RPL7A RPL7L1 RPL8 RPL9 RPLP0 RPP14 RPP30 RPRD1A RPS11 RPS12 RPS13 RPS14 RPS15 RPS15A RPS17 RPS18 RPS19 RPS2 RPS20 RPS21 RPS23 RPS24 RPS25 RPS26 RPS27 RPS28 RPS29 RPS3 RPS3A RPS4X RPS4Y1 RPS4Y2 RPS5 RPS6 RPS7 RPS8 RPS9 RPSA RRAS2 RRM2 RRP9 RTCA RTCB RTF2 RTRAF RUVBL1 RUVBL2 RWDD4 SAE1 SAMM50 SAP18 SAR1A SAR1B SARNP SBDS SBSN SCAMP3 SCRN1 SDCBP SDF2L1 SDR39U1 SEC11A SEC13 SEC22B SEC61B SEC62 SEH1L SELENBP1 SEPHS1 SEPHS2 SEPTIN11 SEPTIN14 SEPTIN2 SEPTIN6 SEPTIN7 SERBP1 SERPINB1 SERPINB6 SERPINB9 SERPINH1 SET SETD7 SETSIP SF3B4 SF3B6 SFN SFXN1 SFXN4 SGF29 SGTA SH3GL1 SH3GL2 SH3GLB1 SH3GLB2 SHMT1 SIGMAR1 SKIC8 SLC25A20 SLC25A4 SLIRP SMARCB1 SMARCE1 SMN1 SMNDC1 SMYD5 SNAP29 SNAPIN SNCA SNRNP40 SNRPA SNRPA1 SNRPB SNRPB2 SNRPC SNRPD1 SNRPD2 SNRPD3 SNRPN SNU13 SNX12 SNX3 SNX4 SNX5 SNX6 SORD SPC24 SPC25 SPCS2 SPCS3 SPR SPRYD4 SPRYD7 SPTLC1 SRI SRM SRP14 SRP19 SRP9 SRPRB SRR SRSF1 SRSF2 SRSF3 SRSF5 SRSF6 SRSF8 SRSF9 SSB SSR1 SSR3 ST13 STAMBP STK24 STK25 STK26 STK39 STK4 STMN1 STOML2 STRAP STUB1 STX12 STX3 STX4 STX7 STX8 SUB1 SUGT1 SUMF2 SUMO1 SUMO2 SUPT4H1 SYAP1 SYF2 SYNJ2BP TAB1 TAGLN2 TAGLN3 TALDO1 TARDBP TBCA TBCB TBL1XR1 TBPL1 TCEA1 TCEA2 TCP1 TDP2 TERF2 TERF2IP TES TFB1M TFCP2 TFG THOC3 THOC6 THOC7 THUMPD1 THYN1 TIA1 TIAL1 TIGAR TIMM29 TIMM50 TIPRL TK1 TKFC TMED2 TMED4 TMED7 TMED9 TMEM11 TMEM126A TMEM263 TMOD3 TMT1A TMX1 TOLLIP TOM1 TOMM22 TOMM34 TOMM40 TOR1A TOR1B TP53 TP53RK TPD52L2 TPM3 TPMT TPRKB TPT1 TRAPPC3 TRIP13 TRIP6 TRIR TRMT112 TRMT6 TRMT61B TSEN34 TSG101 TSLIG3A TSLIG3B TSN TSNAX TSR3 TST TTC1 TTC4 TTC9C TUBA1A TUBA1B TUBA1C TUBA3E TUBA4A TUBAL3 TUBB TUBB1 TUBB2B TUBB3 TUBB4A TUBB4B TUBB6 TUBB8 TUBB8B TWF1 TWF2 TXN TXNDC12 TXNDC17 TXNDC5 TXNDC9 TXNL1 TYMS U2AF1 U2AF1L4 U2AF2 UAP1 UBA5 UBE2C UBE2E1 UBE2I UBE2K UBE2L3 UBE2L6 UBE2M UBE2N UBE2NL UBE2Q1 UBE2S UBE2T UBE2Z UBL4A UBLCP1 UBP1 UBXN1 UBXN4 UBXN7 UCHL1 UCHL3 UCHL5 UCK2 UFC1 UFD1 UGDH UMPS UNC119 UNC119B UQCR10 UQCRB UQCRQ UROD USP14 UTP15 VAMP2 VAMP3 VAMP7 VAPA VAPB VASP VAT1 VDAC1 VDAC2 VDAC3 VIM VKORC1L1 VMA21 VPS25 VPS26A VPS29 VPS36 VPS4A VPS4B VRK1 VTA1 WARS1 WBP2 WDR12 WDR4 WDR5 WDR55 WDR74 WDR77 WDR82 YARS1 YBEY YBX1 YBX2 YBX3 YEATS4 YKT6 YPEL5 YWHAB YWHAE YWHAG YWHAH YWHAQ YWHAZ ZC3HAV1L ZFAND1 ZFPL1 ZFYVE19 ZNF207 ZNF24 ZNF346 ZNRD2 ZPR1 ZRANB2
Column: CB-003-D2CB00179A-s003.xlsx-4-Gene_name

Paper: PMC9627732 (part 1 of 2)
